Paper: PMC12836935
Source: Rummagene, which extracts columns of genes from supplementary tables. Genes are given as human symbols even where the study used another organism, and not in the table's order.

Column: 12935_2025_Article_4136.nxml-Table_1-m6A_regulators
Genes (6): WTAP METTL3 METTL14 YTHDF2 ALKBH5 IGF2BP3

Column: 12935_2025_Article_4136.nxml-Table_2-m6A_regulators
Genes (7): VIRMA WTAP YTHDF2 METTL14 IGF2BP3 ALKBH5 METTL3
